Paper: PMC3577489
Gene lists read by software from the paper's tables and supplementary files (Rummagene). Names were converted to human gene symbols, whatever the organism studied; row order is not kept.

Column: 1471-2350-14-21.nxml--Locus
Caption: We identified a significant contribution of GNPAD**2**  Association between SNPs MC4R rs17782313, NEGR1 rs2815752, ENPP1 rs7754561, NPC1 rs1805081, GNPDA2 rs10938397 and FTO rs1421085, and obesity in Mexican childrenControlsNEGR1NPC1ENPP1MCR4GNPDA2FTO
Genes (5): NPC1, ENPP1, GNPDA2, NEGR1, FTO
